Paper: PMC5891957
Source: Rummagene, which extracts columns of genes from supplementary tables. Genes are given as human symbols even where the study used another organism, and not in the table's order.

Column: 12885_2018_4317_MOESM1_ESM.docx-1-Gene_name
Caption: total of 230 cases of clinically and immunohistologically verified NSCLC (obtained from 2006 to 20**1**)  Supplementary data. (DOCX 5937 kb)
Genes (22): MMP20 MMP19 MMP26 MMP10 MMP16 CTHRC1 MMP7 MMP12 MMP17 MMP3 MMP9 GAPDH MMP25 MMP1 MMP8 MMP14 MMP24 MMP13 MMP2 MMP21 MMP11 MMP15
